Source: Rummagene, which extracts columns of genes from supplementary tables. Genes are given as human symbols even where the study used another organism, and not in the table's order.

Genes (9): COPS6 FEN1 LRPPRC MRPS7 NDN PSMB5 PSMD2 PTPRR RUVBL2
Column: 41380_2026_3731_MOESM1_ESM.docx-3-Gene

Genes (8): COPS6 COPS7A ERCC3 MRPS7 PARP2 PSMD2 RUVBL2 STOML2
Column: 41380_2026_3731_MOESM1_ESM.docx-4-Gene

Genes (27): ATP6V1H BLVRA COA1 COPS6 COPS7A CSTPP1 DHPS EIPR1 ERCC3 FEN1 GOT2 GPX4 LRPAP1 LRPPRC MCAT MRPS7 NDN PARP2 PNMA8A PSMB5 PSMD2 PTPRR RNF8 RUVBL2 STOML2 THOC5 TOR1A
Column: 41380_2026_3731_MOESM2_ESM.xlsx-Supplementary_Data_4-Supplementary_Data_4_Relationships_among_genes_within_the_top_gene_network_of_module_10_as_identified_by_IPA

Paper: PMC13668690
